Paper: PMC12024410
Source: Rummagene, which extracts columns of genes from supplementary tables. Genes are given as human symbols even where the study used another organism, and not in the table's order.

Column: antioxidants-14-00461.nxml-Table_1-Isoforms
Genes (7): CYBB DUOX1 DUOX2 NOX1 NOX3 NOX4 NOX5
